Paper: PMC3315683
Gene lists read by software from the paper's tables and supplementary files (Rummagene). Names were converted to human gene symbols, whatever the organism studied; row order is not kept.

Column: bcr3039.nxml--Unnamed_0
Caption: breast cancer, with mutation and/or amplification of the genes encoding the PI3K catalytic subunits p**1**  Phosphatidylinositol 3-kinase pathway alterations in human breast cancers by molecular subtypeGene (protein)ErbB2 (HER2)PTENPIK3CA (p110α/PI3K)PIK3CB (p110β/PI3K)IGF1R and INSR (IGF-1R, InsR)FGFR1RPS6K1 (p70S6K)INPP4BPIK3R1 (p85α/PI3K)AKT1AKT2EGFRPDK1KRAS
Genes (11): AKT1, AKT2, EGFR, FGFR1, INPP4B, KRAS, PDK1, PIK3CA, PIK3CB, PIK3R1, PTEN
